Paper: PMC6191720
Gene lists read by software from the paper's tables and supplementary files (Rummagene). Names were converted to human gene symbols, whatever the organism studied; row order is not kept.

Column: supp_066522.118_Supplemental_Table_S3.xlsx-Cold-Enriched_Sites-GENE_NAME
Caption: Supplemental Material
Genes (929): AARS1, AARSD1, ABCA1, ABCB9, ABCC4, ABCF3, ABHD15, ABHD18, ACAT1, ACIN1, ACTR2, ACTR6, ADAM17, ADAM19, ADAM22, ADCK2, ADCK5, ADCY10, ADCYAP1, ADI1, ADRA1A, ADSL, AGBL2, AGO4, AGTPBP1, AHCTF1, AHCYL1, AHI1, AIMP2, ALAS1, ALDH7A1, ALDH9A1, AMIGO2, ANAPC1, ANAPC7, ANGEL2, ANKDD1A, ANKRD27, ANKRD29, ANKRD6, ANXA7, AP2A1, AP3M1, AP4E1, APBB1, APC, ARF1, ARG2, ARHGAP26, ARHGAP29, ARHGAP35, ARIH2, ARK2C, ARL13B, ARL8A, ARL8B, ARL9, ARMC7, ARMC9, ARPC1A, ARPC2, ARPC5L, ARSA, ASCC1, ATG101, ATG13, ATG16L1, ATG4D, ATMIN, ATP10A, ATP13A1, ATP1A2, ATP1B3, ATP2A2, ATP2C1, ATP5F1B, ATP5MC2, ATP5PF, ATP6AP2, ATP6V0A1, ATP6V1D, ATP6V1E1, ATP9A, AVL9, AZIN1, B3GAT1, BAZ2B, BBS12, BBS2, BCL2L2-PABPN1, BCLAF3, BDP1, BEGAIN, BEX4, BICD1, BLVRA, BLZF1, BMPR1A, BNIP3L, BRD4, BROX, BSCL2, BSN, BUD23, C17orf75, C2CD5, C5orf22, C9orf78, CA12, CAB39L, CACNA1B, CACNA1E, CADM2, CADPS, CADPS2, CALCOCO2, CALM3, CAMK2A, CAMK2D, CAMK2G, CAMKK2, CAPN7, CAPNS1, CASD1, CAST, CCAR1, CCDC127, CCDC137, CCDC47, CCHCR1, CCM2, CCNE2, CCNT2, CCNYL1, CCT2, CCT3, CCT4, CDADC1, CDC40, CDC42BPB, CDIP1, CDK10, CDKL1, CELF1, CELF4, CEP170, CEP250, CEP41, CEP43, CEP70, CEP76, CEP89, CEP95, CFAP36, CHD4, CHERP, CHKA, CHM, CINP, CIPC, CKLF, CLASP2, CLASRP, CLCC1, CLCN3, CLCN6, CLCN7, CLSTN1, CLSTN3, CLTA, CLU, CNR1, CNTN4, CNTN5, CNTN6, COG7, COPS2, COPS3, COQ3, COQ8B, CORO2B, CPLX2, CPT1C, CRTC2, CS, CSPG5, CSPP1, CSTF3, CTC1, CTNNAL1, CUL5, CYP2U1, DARS1, DAZAP1, DCAF12, DCAF13, DCTN4, DDHD2, DDX19A, DDX27, DDX50, DECR2, DEF8, DENND5B, DENND6A, DENND6B, DENR, DGAT2, DHX32, DHX34, DHX36, DHX40, DHX9, DISP2, DLST, DMTF1, DNAAF9, DNAJA1, DNAJB1, DNAJC5, DNAJC9, DNASE1, DNASE1L3, DNMT3A, DOCK4, DOCK9, DOHH, DPP9, DPYSL5, DRP2, DTNB, DUSP26, DYNC1LI1, DYRK1B, DZANK1, DZIP1L, ECD, ECE2, EDC3, EEF1D, EI24, EIF2AK2, EIF2AK3, EIF2B1, EIF2D, EIF2S1, EIF3A, EIF3I, EIF4B, ELAVL3, ELMOD3, ELP5, ELP6, ENO1, ENO2, ENO4, ENPP5, ENTPD6, EPB41L1, ERBIN, ERH, ERMARD, EVI5, EXT2, EZH1, F8, FAM149B1, FAM168B, FAM193B, FAM50A, FAM76A, FARP2, FASTK, FASTKD5, FBRSL1, FBXL12, FBXL18, FBXO4, FBXW7, FCSK, FGD1, FHL1, FHL2, FKBP15, FKBP3, FKBP8, FLNB, FLOT2, FLT3, FLYWCH1, FNBP1, FNBP4, FNIP1, FNTA, FOLH1, FOXN3, FOXRED2, FRA10AC1, FRMD6, FRRS1L, FSD1, FTSJ1, FUBP3, FURIN, G6PD, GABRA4, GABRB2, GALNT1, GANC, GATAD2B, GDAP1, GET3, GFM2, GGA2, GGCX, GGNBP2, GGPS1, GGT7, GIPC1, GLP1R, GLRX2, GLS2, GLTP, GLYR1, GMCL1, GNAI2, GNAL, GNB5, GNL2, GNL3, GNL3L, GNPDA2, GNS, GOLGA1, GOLT1B, GPBP1, GPC6, GPM6B, GPR75, GRB14, GRB2, GRIK2, GRIK4, GRIPAP1, GRSF1, GSPT1, GTF2H3, GTF2H5, GTF2IRD1, GTPBP1, HACD2, HACD3, HACE1, HACL1, HAPSTR1, HARS1, HBP1, HCFC1, HCFC2, HDAC2, HDHD5, HEATR3, HECA, HECTD1, HECTD2, HEMK1, HEXIM1, HGS, HIF3A, HIP1, HLTF, HM13, HMG20A, HMGN3, HNRNPF, HNRNPH3, HRH3, HSPBAP1, HTR2C, IDH3A, IFT20, IFT46, IFT54, IGHMBP2, IGSF11, IL23A, ILDR2, ILF2, ILF3, IMMT, IMPDH1, INPP1, INPP5K, INTU, IP6K1, IPO13, IQCB1, IQCE, ISCA1, ITGA10, ITM2B, ITPA, JMJD1C, KALRN, KANSL2, KAT8, KATNA1, KCNF1, KCNIP4, KCNQ4, KCNRG, KCTD3, KDELR2, KDM2A, KHDC4, KHNYN, KIAA0753, KIAA1191, KIAA1217, KIFBP, KLHL12, KMT5B, KPNA3, L2HGDH, L3MBTL2, LAGE3, LAMTOR3, LARP1, LARP1B, LARP4, LDHB, LETM1, LETMD1, LGI1, LIMK2, LIN52, LMAN2, LMO7, LONP2, LRIG2, LRP12, LRRC34, LRRC36, LRRC42, LRRC56, LSM10, LSS, LYPLA1, LYST, MAGI2, MAGT1, MAN2A1, MAP2, MAP3K12, MAP7, MAP7D2, MAPK8, MAPK8IP3, MAPT, MARCHF7, MARK3, MAU2, MAVS, MBD3, MCF2L2, MCM3AP, MDH2, ME2, MED15, MED25, MED31, MED8, MEGF8, MESD, METTL25B, METTL3, METTL6, MFN1, MFN2, MFSD11, MGAT4A, MICALL1, MICU1, MITD1, MKNK2, MLLT11, MLST8, MMD2, MMS19, MOB1A, MORF4L1, MPHOSPH9, MPI, MPP7, MPV17, MRNIP, MRPL58, MRPS10, MRPS15, MSH2, MSL2, MTF2, MTG2, MTMR2, MTRR, MYCBPAP, MYO19, MYO1F, MYRIP, MYSM1, MZF1, NAA20, NAA30, NAPG, NARF, NAT10, NCAN, NCAPH2, NCBP2, NDFIP1, NDRG3, NDUFAB1, NDUFC1, NDUFS3, NDUFS5, NEIL1, NEK9, NEMF, NFAT5, NHEJ1, NIPSNAP1, NIPSNAP2, NLGN2, NME1-NME2, NMT1, NOL6, NOL9, NOP2, NOP58, NPM1, NPRL3, NR3C1, NRF1, NRXN2, NSFL1C, NSUN4, NSUN6, NT5C3B, NUDCD2, NUDT15, NUDT21, NUDT4, NUP88, NUTF2, OCIAD2, ODF2L, OGDH, OGT, OSBP2, OTUB1, OTUD5, OXR1, P3H1, PAFAH1B1, PANK4, PARP6, PCGF6, PCSK7, PDCD6, PDE1A, PDPR, PDXP, PEG3, PER2, PEX5L, PFN2, PGAP2, PGBD1, PHACTR2, PHLPP1, PI4KA, PIAS3, PIGO, PIK3C2B, PIP4K2C, PIP5K1A, PITHD1, PITPNA, PITPNM2, PITPNM3, PJA2, PKM, PLD2, PLD3, PLEKHB1, PLEKHM2, PLPBP, PLPP5, PLPPR4, PMM2, POGLUT1, POLG2, POLR1E, POLR2I, POLR3K, POMK, POMT1, POP7, PORCN, PPA2, PPCDC, PPFIA1, PPFIA4, PPIL2, PPM1A, PPM1E, PPM1F, PPM1G, PPOX, PPP1CB, PPP1R13L, PPP2R1B, PPP4R1, PPP6R2, PPP6R3, PQBP1, PREPL, PRKCG, PRKD2, PROCA1, PRPF3, PRPF39, PRPF40B, PRPSAP1, PRRG1, PRXL2A, PSEN1, PSMB1, PSMB3, PSMC2, PSMD13, PTBP2, PTCD3, PTGES2, PTOV1, PTPRU, PUM2, PUM3, PUS10, PXK, PXMP4, R3HDM1, RAB11FIP4, RAB4A, RAD51D, RALBP1, RBBP4, RBBP7, RBFA, RBM17, RBM18, RBM23, RBM24, RBM5, RBM6, RBMS1, RCC1L, RCN2, RDM1, REEP2, REEP5, RERE, RESP18, RETREG2, RETSAT, RGS7, RHBDD2, RHEB, RHOA, RICTOR, RIOK1, RIOK3, RMDN1, RMDN3, RMND1, RNF10, RNF125, RNF138, RNF207, RNF214, RNPS1, ROCK2, RPAP3, RPL14, RPL23, RPS5, RSPRY1, RTN3, RTN4, RUFY2, RUNDC1, RUSC2, RYR1, RYR2, SAP30BP, SARAF, SARNP, SBF2, SC5D, SCAMP2, SCAPER, SCARF1, SCNM1, SDHB, SEC16A, SEC61A2, SELENOW, SENP5, SENP7, SEPTIN11, SEPTIN3, SEPTIN4, SEPTIN7, SEPTIN8, SERINC1, SERINC3, SETDB1, SETDB2, SGPP1, SGSM2, SHANK1, SIDT2, SLC11A2, SLC16A2, SLC22A5, SLC25A23, SLC25A44, SLC25A46, SLC26A11, SLC29A2, SLC30A5, SLC35H1, SLC39A10, SLC4A7, SLC66A3, SLC6A20, SLC6A5, SLC9A8, SLF2, SLIT1, SMAD2, SMAD5, SMAP2, SMG1, SMG5, SMOX, SMUG1, SNAP23, SNAP25, SNAP29, SNAPC4, SNCB, SNF8, SNIP1, SNX9, SOD1, SORBS2, SORT1, SPAG4, SPEG, SPG7, SPINDOC, SPPL2A, SPRED3, SPTBN4, SQSTM1, SREK1, SRSF12, SRSF7, SSU72, ST3GAL3, STARD9, STAT2, STIP1, STK38, STMN2, STMN3, STRIP1, STX4, STXBP1, SUGP1, SUZ12, SWT1, SYP, SYTL5, TACO1, TBC1D2B, TBCEL, TBK1, TBKBP1, TCAF1, TCF20, TCF25, TCF4, TCHP, TCN2, TCP11L1, TCTN1, TCTN2, TDG, TEFM, TERF2, TERT, TFG, THAP4, THOC5, TIA1, TIAL1, TIAM1, TIMM29, TIMM50, TKT, TM7SF3, TMCO1, TMEM120B, TMEM128, TMEM170B, TMEM175, TMEM184C, TMEM215, TMEM248, TMEM39B, TMEM41B, TNKS2, TOP3A, TPCN1, TPD52L2, TRAF3, TRAFD1, TRIM23, TRIM27, TRIM37, TRIM46, TRIM8, TRIM9, TRIT1, TRMT1L, TRNAU1AP, TSC1, TSC2, TSEN34, TTC13, TUBB3, TUBE1, TXLNG, TXNDC11, TXNDC12, TXNDC16, TXNL1, UBAP1L, UBE2B, UBE2V1, UBXN6, UCHL1, UFSP2, UGP2, UHRF2, UMPS, UNC50, UNK, URGCP, USP10, USP30, USP33, USP34, USP39, USP48, UTP6, VANGL1, VARS2, VCP, VPS13C, VPS16, VPS28, VPS29, VPS33B, VPS41, VPS52, VPS72, WBP4, WDFY2, WDR12, WDR26, WDR33, WDR4, WDR82, WDR90, WDR91, XRCC5, YIPF1, YLPM1, YPEL1, YTHDC1, YWHAE, ZBED5, ZBTB1, ZBTB25, ZBTB26, ZC3H15, ZC3H18, ZCCHC17, ZCCHC8, ZDHHC20, ZFAND1, ZFP57, ZFP90, ZFR2, ZKSCAN8, ZMYM1, ZMYM3, ZNF408, ZNF420, ZNF444, ZNF566, ZNF569, ZNF570, ZNF692, ZNF839, ZNHIT1

Column: supp_066522.118_Supplemental_Table_S3.xlsx-Constitutive_Sites-GENE_NAME
Caption: Supplemental Material
Genes (521): AASDH, AATF, ABCA1, ABCB9, ABHD18, ACADL, ACAT1, ACBD3, ACIN1, ACP2, ACP5, ACTR6, ADAM17, ADAM22, ADCK2, ADCK5, ADCY10, ADHFE1, AGFG2, AGO4, AHI1, AIMP2, AK5, ALAD, ALDH1L1, ALDH9A1, ANKDD1A, ANKRD35, ANKRD40, ANKS3, ANXA9, AP2A1, AP3M1, APBB1, ARF3, ARG2, ARHGAP29, ARHGEF39, ARL8A, ARMC10, ARPC1A, ARSA, ASCC1, ATG101, ATG16L1, ATG4D, ATP10A, ATP11B, ATP1B3, ATP2A2, ATP5IF1, ATP5MC2, ATP6V0A1, ATP6V1E1, ATP9A, AURKA, AVL9, BAIAP2L1, BBS2, BCL2L2-PABPN1, BDP1, BEX4, BTRC, BUD23, C19orf81, C2CD5, C5orf22, CACNB1, CADPS, CAGE1, CALCOCO2, CALM3, CAPNS1, CATSPER2, CCDC127, CCDC13, CCDC47, CCM2, CCNE2, CCNYL1, CCS, CCT2, CCT6B, CDADC1, CDC7, CDIP1, CDK10, CDK5RAP1, CEP170, CEP250, CERS5, CFAP36, CHAT, CHST10, CHURC1-FNTB, CIAO2B, CIPC, CIRSR, CLASRP, CLCN3, CLIP1, CLSTN3, CLTA, CMBL, CNTN4, CNTNAP4, COIL, COPA, COQ2, COQ3, COQ4, COQ8B, CORO1C, COX15, CPNE2, CPNE9, CREB1, CRTC1, CSNK1A1, CSPP1, CTNNAL1, CTTNBP2NL, D2HGDH, DBNDD2, DCAF12, DCAF6, DDHD2, DECR2, DENND5B, DENND6A, DESI1, DGAT2, DGKD, DGKZ, DHODH, DHX36, DNAJA3, DNAJB1, DNASE1L3, DOCK5, DOCK9, DRC2, DTNB, DYNC1LI1, ECE1, EDC3, EIF2AK2, EIF2B1, EIF2S1, ELP6, ENOSF1, ENTPD5, ERBIN, EVI5, FAIM, FAM107A, FAM149B1, FANK1, FARP2, FBXL12, FBXW7, FERMT2, FGD1, FKBP15, FKTN, FNBP4, FNIP1, FNTA, FOXN3, FRRS1L, FURIN, FYCO1, GABPB1, GAREM2, GDAP1, GET3, GGNBP2, GGPS1, GGT7, GLRX2, GLS2, GLYR1, GMCL1, GNB5, GNL3L, GNPAT, GPHN, GPR137C, GRB2, GRIK2, GRK4, GTF2H3, GTF2H5, HAPSTR1, HCFC2, HECTD1, HERC3, HIGD1C, HLTF, HNF1A, HPS5, IFT172, IFT46, IGSF11, IKZF5, IL23A, IMMT, INPP5K, IP6K1, IQCE, IRAG2, ISCA1, ITM2B, JMJD1C, KALRN, KAT8, KCNRG, KCTD6, KDELR2, KHDC4, KIAA1958, KIF13B, KLHL12, KMT5B, KPNA3, KRIT1, L2HGDH, LAMTOR3, LAPTM4A, LARP1B, LDHB, LGI1, LIMK2, LRIG2, LRRC34, LSS, LYPLAL1, LYRM7, MAP2, MAP3K12, MAPKBP1, MARK3, MAU2, MAVS, MBTPS2, MCAT, MCF2L2, MED25, MED8, METTL25B, METTL3, METTL6, MFF, MFN1, MFN2, MFSD11, MGA, MICALL1, MICU1, MIIP, MLLT11, MLST8, MMD2, MON2, MOV10, MPV17, MRNIP, MRPL15, MRPS11, MRPS18A, MSANTD2, MTF2, MTRF1, MTRR, MYO1F, NAA20, NABP2, NAPG, NDFIP1, NDRG3, NDUFS3, NEK9, NFS1, NIPSNAP1, NIPSNAP2, NOL6, NOP14, NOP58, NRF1, NSD3, NSUN4, NSUN6, NT5C3B, NTAQ1, NUB1, NUDCD2, NUDT15, NUP210, NUP54, NUSAP1, ODF2L, OGDHL, OSGEPL1, OSM, OTUB1, OTUD5, OTUD7B, P3H1, PAFAH1B1, PARP6, PBX4, PCSK7, PDXK, PER3, PGAP2, PGAP3, PGS1, PHAX, PHLPP1, PHRF1, PI4KB, PIGL, PIGO, PITHD1, PITPNA, PITPNC1, PJA2, PLCD4, PLD2, PLD3, PLEKHB1, PLPBP, POGLUT1, POLH, POLR2C, POLR2I, POLR3GL, POMK, POP7, PPCDC, PPFIA1, PPFIA4, PPIP5K1, PPP2CA, PPP2R5C, PPP4R1, PPP6R3, PRKAR1B, PRPF39, PRPF40B, PRPSAP1, PSMB3, PSMC2, PSMD13, PSPH, PTAR1, PTEN, PXMP4, QRICH1, R3HDM4, RAB36, RAB3GAP1, RAB4A, RAD51D, RAD52, RBFA, RBM5, REEP2, REEP5, RETREG2, RFX3, RILPL1, RIOK1, RNF115, RPL14, RPL23, RPN2, RSPH9, RTN3, RUFY2, RUSC2, RYR2, SANBR, SAP30BP, SARAF, SBF2, SC5D, SCAMP2, SCARF1, SCFD1, SENP1, SENP5, SEPTIN4, SEPTIN7, SEPTIN8, SERINC1, SETDB2, SEZ6L2, SFI1, SGSM2, SH3PXD2A, SHANK1, SHARPIN, SIRAL1, SIRT3, SLC16A2, SLC24A1, SLC26A11, SLC35H1, SLC3A1, SLC41A3, SLC51A, SMAP2, SMIM17, SMOX, SNAP23, SNAP29, SNX15, SPAG4, SPG7, SQSTM1, SRSF12, SRSF4, SRXN1, SSR1, STAC2, STK38, STOML2, SUPT5H, SUPV3L1, SVBP, SWT1, SYNC, TAF11, TAF12, TANGO6, TATDN3, TCF12, TCTN2, TERT, THOC5, THOC7, THTPA, TIA1, TIMM29, TLCD3B, TM6SF1, TM7SF3, TMCO4, TMCO6, TMEM184B, TMEM192, TMEM41B, TNIP2, TOM1L2, TOMM40L, TPCN1, TPD52L1, TRAFD1, TRIM23, TRIM3, TRIM46, TRIM8, TRIT1, TRMO, TRNAU1AP, TRPM7, TSEN2, TSLIG1, TTLL1, TUBD1, TUBE1, TXLNG, TXNDC16, TXNRD2, UBAP1L, UBE2B, UBE2D4, UBE2V1, UBXN8, UGP2, UHRF2, UNK, UQCRC1, USP33, VASH1, VPS13C, VPS45, VPS72, WBP4, WDFY2, WDR33, WSCD2, XTBD1, YAF2, YIPF1, YJEFN3, YLPM1, YPEL1, ZBED5, ZBTB8A, ZC3H15, ZC3H8, ZCCHC17, ZCCHC8, ZFAND4, ZFP57, ZFR2, ZMYM3, ZNF18, ZNF385C, ZNF407, ZNF420, ZNF446, ZNF566, ZNF569, ZNF570, ZNF638, ZNF839, ZNHIT1, ZNHIT3

Column: supp_066522.118_Supplemental_Table_S2.xlsx-GATK_Sites_Decreased_Editing-GENE_NAME
Caption: Supplemental Material
Genes (46): ATP10A, BIRC2, CADPS2, CAMK2A, CCDC66, CEP250, CFAP43, CHADL, CNTNAP4, CYFIP2, DNAAF9, DNAJB1, DSCAM, GID8, GNAL, HNF1A, IRAG2, JCHAIN, KALRN, KMT5B, LACTB, LIN52, MAP4K2, MED15, MLLT11, MORN3, MYSM1, NAP1L4, NUP54, OSM, PARP6, PER3, PHC2, PHRF1, PIGL, PRDM2, PRKAR1B, RBX1, SARAF, SCRN1, SDHB, SNAP91, STAT5B, VWCE, WDR33, ZBTB26

Column: supp_066522.118_Supplemental_Table_S2.xlsx-Hyperedited_Sites_Decreased_Edi-GENE_NAME
Caption: Supplemental Material
Genes (18): AHI1, ATP10A, CEP250, CNTNAP2, DCAF6, DNAJB1, HECTD1, IL23A, IRAG2, KALRN, KMT5B, MLLT11, MORN3, NUP54, OSM, PARP6, SETDB2, YARS2

Column: supp_066522.118_Supplemental_Table_S1.xlsx-Squirrel-edits-in-hg19-gene_hg19radar
Caption: Supplemental Material
Genes (78): ADARB1, ADCYAP1, ADGRB2, AFF3, ARHGAP26, ARL2, BEST1, BLCAP, C1QL1, CACNA1D, CACNG8, CADM2, CADPS, CAMK2B, CCNYL1, CDH22, CDS2, CEP41, CHKA, COG3, COPA, COPS2, CYFIP2, DDX6, DGCR8, DIO2, DOCK9, EHBP1L1, ELFN2, EVI5, FHL1, FLNA, FLNB, GABRA3, GIPC1, GPC6, GRIA2, GRIA3, GRIA4, GRIK1, GRIK2, GRM4, H2AC20, HACD2, HTR2C, IGFBP7, IPO13, KCNA1, KDM3A, MAP6, MAP7D2, MFN1, NEIL1, NLGN3, NOVA1, NRXN2, PCF11, PCP4, PDCD7, PPARGC1B, PRELID2, PRKCI, PUM2, RADIL, RALY, RAPGEF6, RNF125, SGPP1, SLC9A6, SON, SRGAP2, ST8SIA6, TIA1, TMEM63B, TSHZ2, UNC80, ZFYVE19, ZNF283

Column: supp_066522.118_Supplemental_Table_S1.xlsx-Squirrel-torpor-edits-in-hg19-gene_hg19radar
Caption: Supplemental Material
Genes (22): ADCYAP1, ARHGAP26, CADPS, CEP41, CHKA, COPS2, DDX6, DGCR8, DOCK9, FLNB, GPC6, GRIA2, GRIA3, GRIK2, IPO13, NEIL1, PUM2, RAPGEF6, SGPP1, SRGAP2, TIA1, UNC80

Column: supp_066522.118_Supplemental_Table_S1.xlsx-Squirrel-edits-conserved-gene_hg19conserved
Caption: Supplemental Material
Genes (29): ADARB1, AZIN1, BLCAP, C1QL1, CACNA1D, CADPS, COG3, COPA, CYFIP2, FLNA, FLNB, GABRA3, GRIA2, GRIA3, GRIA4, GRIK1, GRIK2, GRM4, HTR2C, IGFBP7, KCNA1, NOVA1, PCMT1, PUM2, SLC9A6, SON, TMEM63B, TSHZ2, UNC80
